Gene lists read by software from the paper's tables and supplementary files (Rummagene). Names were converted to human gene symbols, whatever the organism studied; row order is not kept.

Genes (121): ISG20, TKTL1, OSBPL10, USP18, HERPUD1, DNAJB9, PRDM1, OAS3, ITM2C, SAMD9L, ELL2, SLAMF7, ATOSA, DUSP5, RNASET2, DHRS9, SEC14L1, GRN, CA11, EHD4, IL10RA, ABCB9, IFI44, H2AC6, CD1D, H2BC12, SRGN, H2AC18, RAB29, ASB16, CHST12, IFI44L, PLA2G4C, RB1, CXCR4, GPR160, IFIT1, H2BC5, LGMN, RBM47, MLKL, STAT2, AIM2, IFI35, EPSTI1, CDKN1A, ITGB7, ERN1, SDSL, RRAGD, TRIB1, CD38, TP53INP1, DENND5B, CCL4L1, RIPOR2, HBD, HLA-B, HLA-DMB, SLC2A3, ITGB5, CAMSAP2, ARID5B, SUB1, SPATS2, CCR7, CCL3, TXNDC5, ARHGEF16, CCL4L2, H2AC19, BCL2, XBP1, H1-2, CD48, ITM2B, MARCKS, TBC1D9, BCAR3, CCL3L1, H4C8, ZBP1, AGR2, LAX1, SH3PXD2A, TENT5C, SETBP1, CREB3L2, IFI27, STAT1, NFKBIZ, RRBP1, FNDC3A, KANSL1, PTPRO, RNF213, IFI16, GJA3, ADAM19, DNAAF1, CCL3L3, LITAF, ATF3, IFIT3, MX2, ISG15, PAM, TAP1, CD1C, CTSZ, TXNDC11, H2AC20, IRF7, IFI6, TNFRSF13B, IFITM1, SIRPA, SCYL2, RCBTB2, TNFRSF14, TNF
Column: 41467_2023_41954_MOESM5_ESM.xlsx-diffGenes_WT_vs_control_48_h-1_up_regulated_genes_WT_versus_control
Caption: DNA-binding activity to the Interferon-Stimulated Response Element (ISRE) containing three consensus motifs 5′-GAAA-3′ (Fig. **1**)  Supplementary Data 1

Genes (20): VCX3B, MYBPHL, HMX2, ACTG2, TESC, TK1, SRL, VASN, S100A4, MME, DCN, BCAT1, TUBB3, ARHGAP44, ERP27, MYBPH, TLR9, ADA, VCX, GINS2
Column: 41467_2023_41954_MOESM5_ESM.xlsx-diffGenes_WT_vs_control_48_h-2_down_regulated_genes_WT_versus_control
Caption: DNA-binding activity to the Interferon-Stimulated Response Element (ISRE) containing three consensus motifs 5′-GAAA-3′ (Fig. **1**)  Supplementary Data 1

Genes (43): GSN, TRIB1, MYBPH, PRPH, REEP2, CAMP, SELENOM, AGR2, COXFA4L2, ASGR1, ACTA1, LMNA, A4GALT, FJX1, TEAD2, PTPRO, LFNG, IL2RB, MYBPC2, NBPF8, LITAF, CCL4L2, CYTH4, TNNI2, PTH2, CD1C, ADAM19, CST3, ATOSB, GPR162, STARD10, CTSZ, SUB1, PLA2G15, FCER1G, MUC1, PLEK, GPSM1, TTYH2, CCL4L1, DHRS9, CCL3L3, SPRR1A
Column: 41467_2023_41954_MOESM5_ESM.xlsx-diffGenes_Mutant_vs_cont_48_h-1_up_regulated_genes_IRF4-C99R_versus_control
Caption: DNA-binding activity to the Interferon-Stimulated Response Element (ISRE) containing three consensus motifs 5′-GAAA-3′ (Fig. **1**)  Supplementary Data 1

Genes (13): TRIB3, NCF1, SUSD3, INHBE, NLRP7, HELZ2, RAC2, IFI44L, VCX, IFI44, VCX3A, VCX3B, SRL
Column: 41467_2023_41954_MOESM5_ESM.xlsx-diffGenes_Mutant_vs_cont_48_h-2_down_regulated_genes_IRF4-C99R_versus_control
Caption: DNA-binding activity to the Interferon-Stimulated Response Element (ISRE) containing three consensus motifs 5′-GAAA-3′ (Fig. **1**)  Supplementary Data 1

Paper: PMC10630337
